Paper: PMC3094906
Gene lists read by software from the paper's tables and supplementary files (Rummagene). Names were converted to human gene symbols, whatever the organism studied; row order is not kept.

Column: v1.xml-Table_2-Unnamed_0
Genes (6): TWIST1 CDH1 ESR1 SCGB3A1 BRCA1 RASSF1
